Paper: PMC9130562
Gene lists read by software from the paper's tables and supplementary files (Rummagene). Names were converted to human gene symbols, whatever the organism studied; row order is not kept.

Column: ECE3-12-e8897-s002.docx-3-Gene_Name
Caption: (Fan et al., 2018; Jiang et al., 2016; Tosi et al., 2000) (see Table **S1**)  Tables S1–S7  Click here for additional data file
Genes (69): FGFR1, FZD3, AMH, CFHR2, ARL6, FZD1, HFE, GATA3, AKR1C2, CSNK1A1, BMP15, BBS5, CCND3, ARX, HESX1, FZD2, CYP19A1, HHAT, DHH, FGF8, BBS4, BCL9, GATA4, BBS10, BBS2, AMHR2, FZD6, CSNK1D, AKR1C4, FBXW2, DMRT2, CYP11B1, HOXA13, CYP17A1, GRIP1, CYP11A1, FOXL2, BBS1, DACT1, GNRH1, DVL2, BBS9, CYP21A2, ATRX, FGFR2, FGF10, FOXN1, FGF9, HOXA10, CTNNB1, FSHR, HIF1A, DKK1, FZD4, BBS7, DHCR7, DMRT1, ARF6, FREM2, APC, FRAS1, BMP4, AR, CHD7, EMX2, DVL1, CBX2, BBS12, ASPM

Column: ECE3-12-e8897-s002.docx-4-Gene_Name
Caption: (Fan et al., 2018; Jiang et al., 2016; Tosi et al., 2000) (see Table **S1**)  Tables S1–S7  Click here for additional data file
Genes (68): WWOX, KISS1R, LEF1, SOX13, HSD3B2, NOBOX, TCF7L1, PCSK1, HOXD13, STAR, SRY, PTPRC, PROP1, RHOU, LHX9, KIF14, ANOS1, MAMLD1, PTPN11, LHX8, SIX1, SOX10, SOX3, RSPO1, RBL1, SEC23A, SOX8, TGM2, WNT4, WNT5A, LHX3, PROKR2, SOX9, TBX3, SOS1, MGAT2, CCN4, NR5A1, TAC3, LHCGR, MSX1, MKKS, MAP3K1, JUN, LRP6, TACR3, PROK2, LRP5, MCM8, LEPR, NLK, PPP2R5D, SIX4, TTC8, NR0B1, WT1, ZFPM2, VAMP7, SRD5A2, WNT2, STAG3, MCM9, LEP, TRIM32, HSD17B3, MAFB, KDM5D, RHOJ

Column: ECE3-12-e8897-s002.docx-7-ensembl_gene_name; ECE3-12-e8897-s002.docx-8-ensembl_gene_name; ECE3-12-e8897-s002.docx-9-ensembl_gene_name; ECE3-12-e8897-s002.docx-10-ensembl_gene_name; ECE3-12-e8897-s002.docx-11-ensembl_gene_name
Caption: (Fan et al., 2018; Jiang et al., 2016; Tosi et al., 2000) (see Table **S1**)  Tables S1–S7  Click here for additional data file
Genes (66): NR2F2, AIRE, PTPN23, CEP19, CPLANE1, DACT1, ZCWPW1, POU1F1, DND1, HFM1, NODAL, MST1R, CCR8, SIN3A, CYP17A1, PRPF3, TOPAZ1, SKIDA1, CD96, MINPP1, ASPM, FAS, MAB21L2, TLR2, PIK3CA, MANBA, CAMKV, ADAMTS3, IL10, RP1L1, EYS, TOGARAM1, TFAP2A, EXO1, NPHP4, TMED10, RNF148, UBE2D2, HFE, PGBD1, CYP21A2, PTPRC, MAN2B2, TDRKH, CSPP1, GFM2, KDM3B, WDR48, SLC9A3, STAG1, RAF1, HMGA1, GATA3, SLC35D1, CFAP44, DPY19L2, SDCCAG8, PCNT, BTBD8, HSPA4, SNAI2, INPP5B, PSMB8, MYLK, KIAA0586, TACSTD2

Column: ECE3-12-e8897-s002.docx-9-Human_gene_name
Caption: (Fan et al., 2018; Jiang et al., 2016; Tosi et al., 2000) (see Table **S1**)  Tables S1–S7  Click here for additional data file
Genes (41): HFE, EYS, KIAA0586, SLC35D1, DACT1, CSPP1, CD96, PRPF3, NPHP4, GATA3, KDM3B, MYLK, STAG1, RAF1, RP1L1, ADAMTS3, GFM2, NODAL, MAB21L2, AIRE, PTPN23, TOGARAM1, CPLANE1, CYP21A2, HFM1, POU1F1, SDCCAG8, NR2F2, PCNT, IL10, CYP17A1, TFAP2A, SIN3A, PSMB8, MINPP1, FAS, PIK3CA, ASPM, PTPRC, TLR2, CEP19
